Gene lists read by software from the paper's tables and supplementary files (Rummagene). Names were converted to human gene symbols, whatever the organism studied; row order is not kept.

Genes (5): SLC9A2 SLC9A4 SLC9A8 SLC9A1 SLC9A3
Column: fphys-13-899286.nxml--NHE_Isoform
Caption: 1993. The reported values for the Km [Na+] and pK [pH] are shown in (**Table 2**)  Summary of reported Km [Na+] and pK [pHi] values for NHE1, NHE2, NHE3, NHE4 and NHE8NHE1RabbitNHE2NHE3NHE4NHE8

Paper: PMC9159811
